Source: Rummagene, which extracts columns of genes from supplementary tables. Genes are given as human symbols even where the study used another organism, and not in the table's order.

Genes (18): PTEN RAD50 RAD51D ATM BRCA1 STK11 CDKN2A BARD1 CHEK2 RAD51C NBN TP53 XRCC2 PALB2 BRIP1 BRCA2 ABRAXAS1 MRE11
Column: main.nxml--TEST_DDR_GENE
Caption: and decreased survival with Gallotannin and PDD00017273 – BRCA1, BRCA2, PALB2, FAM175A and BARD1 (**Table 1**)  Summary of results following depletion of target DDR gene using siRNA in combination with PARG siRNA or PARG inhibitorsBRCA1BRCA2PALB2RAD51CCHEK2RAD51DBRIP1BARD1MRE11ANBNRAD50TP53PTENSTK11ATMFAM175AXRCC2CDKN2A

Paper: PMC5360195
